Paper: PMC10337067
Gene lists read by software from the paper's tables and supplementary files (Rummagene). Names were converted to human gene symbols, whatever the organism studied; row order is not kept.

Column: 11658_2023_466_MOESM1_ESM.docx-0-Gene_name
Caption: The sequences of the primers for the target genes are listed in Additional file **1**  Additional file 1: Table S1. Primer sequences of the target genes
Genes (6): DDIT3, HMGB1, IL10, IL2, IL4, IL6
